Paper: PMC4268857
Gene lists read by software from the paper's tables and supplementary files (Rummagene). Names were converted to human gene symbols, whatever the organism studied; row order is not kept.

Column: 13059_2014_Article_526.pdf-3-ERLIN1NOC3L
Genes (51): ALDH18A1, ANXA11, AR, ARID5B, AVPI1, BTAF1, CAMK2G, CCSER2, CHUK, CPEB3, CRTAP, DDX21, DLG5, EGFR, EGLN1, EI24, EIF4EBP2, EPHX1, FAM149B1, FAS, FBXW4, FOXJ3, GLUD1, IFIT5, LY6G6C, MARCHF5, MYOF, NOC3L, NT5C2, OGA, PABPC4, PCBD1, PI4K2A, PPRC1, PUS3, RPP30, RPS2, RPS24, RRP12, SFXN3, SLC25A28, SORBS1, TCTN3, TJP1, TM9SF3, TNKS2, TRIM8, TSPAN15, UBA52, WAPL, YBX1
